Gene lists read by software from the paper's tables and supplementary files (Rummagene). Names were converted to human gene symbols, whatever the organism studied; row order is not kept.

Genes (177): MRPL14, PSMD9, ENO2, GTF2A1, YBX1, COL1A2, HNRNPAB, BTF3L4, FKBP3, EIF4B, ERAL1, FMOD, ANP32A, CRYAB, EPHX2, KRT6B, NDRG1, F13A1, MAP4, CDV3, MACROH2A1, GRPEL2, ZBED8, IL1A, TGFBR3, ZRANB2, NUDT1, RPL36, CTSS, FERMT3, AKR1C4, REEP5, C3, SERPINB4, SRPX, RPL5, BHMT, AHNAK, RPS28, STMN1, CKM, TPM3, ENO3, RPL19, PBLD, EIF3J, CENPQ, EML2, COL5A1, YAP1, PRKCSH, PTMA, RCN1, CLTA, FN1, TXN, PLD3, SYAP1, CSTB, NUDT5, VAV2, SRSF1, GRSF1, TPM1, SELENBP1, NAT1, LRRC15, SULT1E1, S100A12, SOD2, NME2, DPY30, MARCKS, COPS7A, COL1A1, EFHD2, CALD1, TBCA, LCAT, ILF3, LCP2, ALDH8A1, PPT1, ASS1, HMGA1, ALDOB, DSC1, CLEC11A, CORO1A, PLEK, BBOX1, RAMAC, VCAM1, LRRC17, EHD3, LPL, BID, EDF1, SARNP, HSPA6, RPGRIP1L, ENG, IGFBP2, TRUB2, H2AZ1, STAU1, ADH1C, TFPI2, SERPINB2, SERBP1, F8, PTGS2, KRT1, SRPX2, SULT1C4, F11, MTMR1, NAMPT, H1-5, PDCD5, IL1B, PDAP1, PDCL3, MRPL18, NQO1, APPL2, CAT, IDH1, C1QTNF3, TPD52L2, PDLIM4, S100A8, COL2A1, FADS3, EXT1, TNC, CALM3, AMPD3, TLN2, TPM4, ALAS1, AK2, RRBP1, CD82, GNAI3, PLIN3, EPB41L3, PRG4, DSP, MYH14, TPI1, IGFALS, GFPT2, SRPK2, POSTN, PRELP, ICAM1, ASNS, PPP6C, CYB5A, RPS15, ME1, HAL, ANPEP, ARG1, RPL28, RBP1, HDGF, H2BC12, VIM, THBS4, ALDOA, H1-3, HINT1, BPGM, CNTN1, RAD23B
Column: 41598_2025_96632_MOESM1_ESM.xlsx-Supplementary_table_3-Unnamed_22

Genes (187): FKBP3, CLTA, TBCA, C1QTNF3, REEP5, PRG4, H1-3, EXT1, HNRNPAB, STAU1, MACROH2A1, CTSS, ASS1, EFHD2, HDGF, ALYREF, NUDT1, RPL28, CSTB, MIF, EIF3J, RCN1, TGFBR3, HAL, GTF2A1, AKR1C4, BTF3L4, SELENBP1, ALAS1, S100A12, EHD3, GNAI3, ZBED8, F8, CD82, COL1A2, EML2, CNTN1, AMPD3, AHNAK, LDHA, IGFALS, TFPI2, CALM3, RPS15, POSTN, CLEC11A, ASNS, ME1, KRT6B, BBOX1, THBS4, COL1A1, ANPEP, ANP32A, PSME1, MRPL14, PTMA, COL5A1, LCAT, ARG1, VIM, COPS7A, RPGRIP1L, MARCKS, SRSF1, CENPQ, PPT1, ENO2, LRRC15, BID, PLEK, IDH1, SOD2, PSMD9, APPL2, TPI1, VAV2, MAP4, FADS3, NAMPT, GRPEL2, OGN, PRKCSH, ALDOA, TPM3, LPL, SERPINB4, H2AZ1, RPL19, NAT1, RAMAC, F13A1, HSPA6, EDF1, S100A8, SERBP1, PDLIM4, GFPT2, CTTN, ENG, TRUB2, RAD23B, SULT1E1, RRBP1, ALDOB, ALDH8A1, ENO3, NQO1, PTGS2, H2BC12, SRPX2, TNC, EPHX2, SULT1C4, STMN1, ZRANB2, PNP, MRPL18, RPS28, PDCD5, KRT1, FMOD, GRSF1, DDT, OMD, CRYAB, YAP1, CDV3, HMGA1, PBLD, EPB41L3, MTMR1, EIF4B, AK2, RPL36, NDRG1, CKM, SARNP, IL1A, VCAM1, PLD3, CALD1, COL2A1, BHMT, SRPK2, SERPINB2, TLN2, TPM1, RBP1, FN1, TPD52L2, IL1B, CORO1A, YBX1, CYB5A, PDAP1, PRELP, ERAL1, SYAP1, PPP6C, PLIN3, LRRC17, ILF3, TPM4, NUDT5, IGFBP2, ICAM1, H1-5, CAT, RPL5, BPGM, DSP, MYH14, FERMT3, SRPX, F11, PDCL3, TXN, LCP2, DPY30, PPP1R18, DSC1, NME2, HINT1, ADH1C, C3
Column: 41598_2025_96632_MOESM1_ESM.xlsx-Supplementary_table_3-Unnamed_23

Genes (93): ALDOA, SERPINB2, H2BC11, GALK1, HSPA6, MARCKS, VAPA, KRT6B, ENO2, TPM4, F13A1, CLTA, ATG3, FERMT3, PRKCSH, MAP3K20, SRSF8, YY1, IDH1, H1-3, H4C6, C1QTNF3, ANPEP, CALM3, PARVB, H2AZ1, MRPL13, HMGA1, QSOX1, CLEC11A, PLEK, EHD3, BHMT, SRSF1, BASP1, SOD2, CAT, LDHA, VIM, ASS1, HMGB2, AKR1A1, LUC7L2, FUS, COL1A2, CAPG, TPM3, THBS1, ALYREF, MT-CO2, NAMPT, EXOC3, NHLRC2, PEBP1, CALU, COTL1, NMT1, PGM1, STMN1, H1-5, KRT9, CLDN11, FHL1, IL1B, CORO1A, TPI1, LUC7L3, YBX1, STOM, APOB, H2BC12, RPL36A, APOM, COL1A1, EEA1, TPD52L2, MRPL39, PFAS, CTTN, KRT1, SMARCC2, UBE2L3, MAP4, THRAP3, FN1, CLGN, DYNLRB1, CRYAB, PARK7, ASNS, SOD1, RPL19, TPP2
Column: 41598_2025_96632_MOESM1_ESM.xlsx-names_for_string_ID-node

Paper: PMC11982442
